Paper: PMC13610022
Gene lists read by software from the paper's tables and supplementary files (Rummagene). Names were converted to human gene symbols, whatever the organism studied; row order is not kept.

Column: v1.xml-Table_2-Formulation_Code_of_NIF-Loaded_PEG-CERs
Genes (13): C9 C5 C12orf57 NUCLEOLIN C2 SUPT20H PLAC8 C6 C7 C4A C3 BBS9 TBL1XR1
